Paper: PMC6282696
Source: Rummagene, which extracts columns of genes from supplementary tables. Genes are given as human symbols even where the study used another organism, and not in the table's order.

Column: v1.xml-Table_2-Gene
Genes (10): SLC2A4 LEPR TCF7L2 LRP1 MMP2 HDAC1 LPL SERPINE1 IRS2 TXN
